Paper: PMC4467447
Source: Rummagene, which extracts columns of genes from supplementary tables. Genes are given as human symbols even where the study used another organism, and not in the table's order.

Column: oncotarget-06-6431.nxml--Name
Caption: The above analysis shows that the **4**  Genes up regulated in High DMC Score groupThe expression of the 350 DMC genes in MMCs of patients of the high versus low DMC score groups (HM cohort, −10.79 ≤ DMC score < −0.673 and 4.24 ≤ DMC score ≤ 15.97) was compared using a SAM supervised analysis (2 fold change, FDR ≤ 0.05). Data are the list of the 14 genes whose expression in increased in MMCs of patients with high DMC score and their fold change in expression between high and low score MMCsABCD3ABCE1ALDH1B1ARNTASNA1CYP20A1DCKG6PDHPRT1KEAP1MVPSLC16A1TAP1TST
Genes (14): ABCD3 ABCE1 ALDH1B1 ARNT CYP20A1 DCK G6PD GET3 HPRT1 KEAP1 MVP SLC16A1 TAP1 TST

Column: oncotarget-06-6431-s001.xlsx-Sheet1-Gene_Name
Caption: of 40 genes among a consensus list of 350 genes coding for DMC system (**Supplementary Table S1**)
Genes (345): AADAC AANAT ABCA1 ABCA12 ABCA13 ABCA2 ABCA3 ABCA4 ABCA5 ABCA6 ABCA7 ABCA8 ABCA9 ABCB1 ABCB10 ABCB11 ABCB4 ABCB5 ABCB6 ABCB7 ABCB8 ABCB9 ABCC1 ABCC10 ABCC11 ABCC12 ABCC2 ABCC3 ABCC4 ABCC5 ABCC6 ABCC8 ABCC9 ABCD1 ABCD2 ABCD3 ABCD4 ABCE1 ABCF1 ABCF2 ABCF3 ABCG1 ABCG2 ABCG4 ABCG5 ABCG8 ACSL1 ACSL3 ACSL4 ACSM1 ACSM3 ADH1A ADH1B ADH1C ADH4 ADH5 ADH6 ADH7 ADHFE1 AGXT AHR ALDH1A1 ALDH1A2 ALDH1A3 ALDH1B1 ALDH2 ALDH3A1 ALDH3A2 ALDH3B1 ALDH3B2 ALDH4A1 ALDH5A1 ALDH6A1 ALDH7A1 ALDH8A1 ALDH9A1 AOX1 AQP9 ARNT ARSA AS3MT ASMT ATP6V0C ATP7A ATP7B B2M BAAT CBR1 CBR3 CDA CEL CES1 CES2 CES3 CES5A CHST1 CHST10 CHST11 CHST13 CHST2 CHST3 CHST4 CHST5 CHST6 CHST7 CHST8 CHST9 COMT CROT CYP11A1 CYP11B1 CYP11B2 CYP17A1 CYP19A1 CYP1A1 CYP1B1 CYP20A1 CYP21A2 CYP24A1 CYP26A1 CYP26B1 CYP27A1 CYP27B1 CYP2A13 CYP2A6 CYP2A7 CYP2B6 CYP2C18 CYP2C19 CYP2C8 CYP2C9 CYP2D6 CYP2E1 CYP2F1 CYP2J2 CYP2R1 CYP2S1 CYP2W1 CYP39A1 CYP3A4 CYP3A43 CYP3A5 CYP3A7 CYP46A1 CYP4A11 CYP4B1 CYP4F11 CYP4F12 CYP4F2 CYP4F8 CYP4Z1 CYP51A1 CYP7A1 CYP7B1 CYP8B1 DCK DDOST DHRS2 EPHX1 EPHX2 ESD EXOC6 FAAH FMO1 FMO2 FMO3 FMO4 FMO5 G6PD GAMT GET3 GLYAT GNMT GPX1 GPX2 GPX3 GPX4 GPX5 GSTA1 GSTA3 GSTA4 GSTK1 GSTM1 GSTM2 GSTM3 GSTM4 GSTM5 GSTO1 GSTO2 GSTP1 GSTT1 GSTT2 GSTZ1 HIF1A HIF3A HMGCR HNF1A HNF4A HNMT HPRT1 HSD17B10 KEAP1 KYAT1 MAOA MAOB MAT1A METTL1 MGST1 MGST2 MGST3 MTF1 MTF2 NAT1 NAT2 NFE2 NFE2L2 NNMT NQO1 NQO2 NR0B2 NR1H2 NR1H3 NR1H4 NR1I2 NR1I3 NR3C1 NR5A1 NR5A2 PNMT PON1 PON2 PON3 POR PPARA PPARD PPARG PTGES PTGIS PTGS1 PTGS2 RARA RARB RXRA RXRB RXRG SAT1 SLC10A1 SLC10A2 SLC13A1 SLC15A1 SLC15A2 SLC16A1 SLC16A10 SLC16A11 SLC16A14 SLC16A2 SLC16A3 SLC16A4 SLC16A5 SLC16A6 SLC16A7 SLC16A8 SLC16A9 SLC19A1 SLC19A2 SLC19A3 SLC22A1 SLC22A11 SLC22A12 SLC22A13 SLC22A14 SLC22A15 SLC22A16 SLC22A17 SLC22A2 SLC22A3 SLC22A4 SLC22A5 SLC22A6 SLC22A7 SLC22A8 SLC22A9 SLC25A13 SLC28A1 SLC28A2 SLC28A3 SLC29A1 SLC29A2 SLC2A1 SLC2A2 SLC2A3 SLC31A1 SLC38A2 SLC38A5 SLC3A1 SLC3A2 SLC5A1 SLC5A4 SLC5A6 SLC67A1 SLC6A6 SLC7A11 SLC7A5 SLC7A6 SLC7A7 SLC7A8 SLC7A9 SLCO1A2 SLCO1B1 SLCO1B3 SLCO2A1 SLCO2B1 SLCO3A1 SLCO4A1 SLCO5A1 SPG7 SULT1A1 SULT1A2 SULT1B1 SULT1C2 SULT1E1 SULT2A1 SULT2B1 SULT4A1 TAP1 TAP2 TBXAS1 TPMT TST TYMS UCHL1 UCHL3 UGT1A1 UGT2A3 UGT2B15 UGT2B17 UGT2B28 UGT2B4 UGT3A1 UGT8 VDAC1 VDAC2 VDR VKORC1 XDH
